Paper: PMC4154646 (part 2 of 2)
Source: Rummagene, which extracts columns of genes from supplementary tables. Genes are given as human symbols even where the study used another organism, and not in the table's order.

Column: pgen.1004566.s011.txt--Genes_up_with_MMSET
Caption: MMSET and 308 genes that are repressed in MMSET-high NTKO cells (Figure 2A; Supplemental **Table S1**)  Differentially expressed genes in NTKO and TKO cells.(TXT)  Click here for additional data file
Genes (519): ABHD6, ABLIM1, ACER3, ACO1, ACP6, ACSS2, ACTR6, ACVR1, ADAM19, ADCY6, AFAP1L2, AGO4, AGPAT2, AIG1, AKAP7, ALDH5A1, ALOX5AP, AMDHD1, ANO10, ANP32B, ANTXR1, ANXA11, ANXA4, APOOL, AQP11, ARF3, ARHGAP21, ARHGDIB, ARID5B, ARL1, ARPC5L, ASB8, ASB9, ASPH, ASTN2, ATG101, ATL1, ATP1A1, ATP23, ATP2B4, ATP6V1G1, ATP6V1H, BACE2, BAIAP2L1, BATF3, BBS9, BCAR1, BEX1, BEX3, BEX4, BFSP2, BHLHE22, BMP7, BMPR2, BRMS1L, C3orf70, C9orf40, CA2, CACHD1, CACNB3, CADPS2, CCDC50, CCDC59, CCDC77, CD247, CD276, CD47, CD55, CD9, CDC14B, CDC26, CDCA3, CDCA7L, CDH2, CDIN1, CDKN1C, CDS1, CDS2, CEBPA, CEBPD, CELSR2, CENPV, CEP128, CEP41, CERCAM, CGN, CHMP4C, CHN1, CHST10, CHSY3, CIB1, CISD2, CKAP4, CLDN23, CLGN, CLNS1A, CMAS, CMC1, CMTM4, CMTM7, CMTM8, CNPY2, CNTN1, COL4A5, COLGALT2, COMMD2, COMTD1, COPS5, COQ3, COX11, COX14, CPVL, CR2, CRADD, CRIM1, CRMP1, CST3, CTDSPL, CTIF, CTSL, CTSV, CUEDC1, CWC27, CXADR, CYP2J2, CYP4V2, DDAH1, DEPTOR, DERA, DHRS7B, DHX32, DIPK2A, DNAJC18, DNMT3B, DOCK7, DSTN, DSTYK, DTD1, DUSP5, DYNC1I1, DYNC2LI1, DYRK4, EDN2, EHHADH, ELFN2, ELOVL4, ELOVL7, EML1, EPB41L3, EPCAM, EPHB1, ERRFI1, ESR1, ETV3, EVL, EXD2, EXT2, F12, FAM117B, FAM234B, FASTKD1, FBXO15, FCRLB, FERMT2, FGD1, FHL1, FHOD3, FLNB, FLVCR2, FLYWCH2, FMNL2, FOXC1, FOXD2, FZD4, GALNT12, GALNT14, GALNT18, GARRE1, GAS1, GAS2L3, GCA, GFOD1, GGCX, GIPC1, GJB2, GKAP1, GLCCI1, GLCE, GLIPR2, GMDS, GNAI1, GOLT1B, GPHN, GPNMB, GPR137B, GPR160, GPR37, GPRASP2, GSTO1, GXYLT1, HACD1, HEBP1, HERC5, HEY2, HHEX, HK1, HMGN5, HNF4G, HOXA4, HPCAL1, HSD17B6, HSDL2, HSPD1, IGF2BP2, IMPA2, INAVA, IQCK, IRX3, ISG20, ITGA2, ITGB1, ITPR2, ITSN1, JADE2, JADE3, JAM2, JAM3, JPH1, JUN, KBTBD11, KCNMB4, KCTD15, KHDC1, KLHL42, KLHL7, KRAS, LACTB2, LAP3, LAPTM4B, LARGE1, LARP6, LDHB, LDOC1, LGI2, LONRF1, LONRF3, LPAR2, LPCAT3, LPP, LRP11, LRP3, LRRC49, LTA4H, LUZP1, MAFB, MAN1C1, MAP3K20, MAP3K7CL, MAP7, MARCKS, MCOLN2, ME3, MEIG1, MEIS2, MGAT4A, MGST2, MID1, MID2, MIER1, MIMS2, MINAR1, MLF1, MLF2, MLLT11, MPLKIP, MPP1, MPZL1, MRPL42, MRPL51, MSANTD3, MSRA, MSRB2, MT1A, MT2A, MTURN, MVB12B, MX1, MXI1, MYC, MYCN, MYH10, MYLIP, MYLK, MYO1B, NABP2, NBEA, NCEH1, NDUFA9, NDUFAF2, NEDD4L, NEO1, NEUROG2, NIPAL3, NME7, NR3C1, NREP, NSD2, NUMB, NUP37, NUP42, OAS2, OCIAD2, OGFRL1, OSBPL8, OSM, OTULINL, OVOL2, P3H4, P4HA1, PAK1, PAM, PANK1, PARP8, PAWR, PBX3, PCSK5, PDGFRL, PDP1, PELI1, PERP, PFKM, PFN2, PGCKA1, PHACTR2, PHB2, PIGC, PIK3C2B, PIM1, PJA1, PKP2, PLAAT1, PLCG2, PLEKHA5, PLEKHB1, PLOD2, PLS1, PLS3, PMEPA1, PNMA2, PNPLA7, PPFIBP2, PPIC, PPM1H, PPP1R12A, PPP1R3F, PPP2R2B, PPP6C, PRCP, PRDM8, PRELID2, PRICKLE1, PRKACB, PRKCA, PRNP, PRR7, PRTFDC1, PRXL2C, PTK2, PTMS, PTN, PTP4A3, PTPDC1, PTPN12, PTPRD, QSOX2, RAB11FIP5, RAB15, RAB23, RAB2A, RAB31, RAB9B, RAC3, RADX, RAI14, RALB, RASGRP1, RAVER2, RBM11, RBMS2, RECK, RETREG1, RGS16, RHOB, RHOD, RHPN2, RIDA, RILPL2, RNF125, RNF130, RNF144A, RNF148, RNF157, RNLS, RPL34, RRAS2, RUSC1, RXRA, S100A10, SAP30L, SCOC, SDC1, SEMA4F, SERGEF, SERPINH1, SERPINI1, SH3BP4, SH3RF1, SHISA2, SHISA3, SHTN1, SIPA1L2, SKAP2, SKP2, SLC11A2, SLC16A10, SLC16A9, SLC18B1, SLC25A3, SLC36A4, SLC39A14, SLC6A15, SMAD3, SMAGP, SMCO4, SMYD3, SNCA, SNRNP48, SNRPF, SNX10, SOCS2, SORT1, SOWAHC, SOX21, SOX4, SPIRE1, SPRED2, SRSF5, ST6GALNAC6, STAT4, STAT5B, STAT6, STEAP1, STRADB, STRBP, STX3, STXBP1, STXBP6, SUOX, SURF1, SWAP70, SYNJ2BP, TCEAL1, TCEAL3, TCEAL4, TDRD7, TEAD4, TENT5A, TEX14, TEX9, TGFA, TGFBR3, TGIF1, THAP10, TIGD2, TMEM106C, TMEM158, TMEM161B, TMEM237, TMEM243, TMEM245, TMEM51, TMSB15A, TMSB15B, TNK2, TP53I3, TPK1, TPM1, TRIM32, TRIT1, TRMO, TROAP, TSKU, TSPAN7, TSPAN9, TSR2, TST, TUBB2B, UBD, UBE2E1, UBTD1, UGT8, USP3, VASH2, WAC, WASF3, WLS, WNT10A, YBX3, YEATS4, ZCCHC24, ZDHHC15, ZHX2, ZNF165, ZNF358, ZNF395, ZNF503, ZNF532, ZNF622, ZYX

Column: pgen.1004566.s011.txt--Genes_down_with_MMSET
Caption: MMSET and 308 genes that are repressed in MMSET-high NTKO cells (Figure 2A; Supplemental **Table S1**)  Differentially expressed genes in NTKO and TKO cells.(TXT)  Click here for additional data file
Genes (307): ABCG1, ACAD9, ACO2, ACOX1, ACSF3, ADAM23, ADCK5, ADGRE1, AKT2, AMY1C, ANKRD12, ANXA7, AP2A1, AP3S2, AP4B1, APPL2, ARHGAP30, ARHGAP33, ARHGAP45, ARL17A, ARMC7, ARSA, BEST3, BIRC3, BIRC5, BMP2K, CAMK2D, CANX, CASK, CASP3, CASP6, CBLN2, CBX2, CCDC69, CCDC7, CCR10, CD74, CD79B, CD82, CDC16, CELF2, CEP192, CEP70, CFAP91, CHSY1, CIDEB, CIITA, CIRBP, CLN5, CNIH2, CNTLN, COG1, COL24A1, COL6A1, CORO1A, CPQ, CROT, CSNK1D, CSRNP1, CTBS, CYBC1, CYTH1, DBNDD1, DDR2, DDX24, DDX42, DEF6, DGAT1, DGCR6, DGKE, DGLUCY, DHDDS, DRC4, DUSP10, E2F6, EIF4EBP3, ELK1, ELMO2, EME1, EPN1, ERG, ERLEC1, EZR, FAAP100, FAM241A, FAS, FBXL6, FERMT3, FGF9, FLYWCH1, FN3KRP, FNBP1, FOXD1, FRMD6, FSCN1, GALNT13, GAS6, GCNT1, GGT1, GK, GLRB, GMFG, GMIP, GP6, GPD2, GPR132, GPR68, GPSM3, GRINA, GSDMD, GSS, H1-2, H2AC11, H2AC18, H2AC20, H2AC6, H2AJ, H2BC11, H2BC12, H2BC21, H2BC5, H3C4, H4C14, H4C8, HADHB, HBB, HEATR5B, HEXD, HIVEP1, HLA-DMA, HLA-DMB, HLA-DQB1, HLA-DRA, HLA-E, HMOX1, HP1BP3, HSDL1, ID2, IER5, IFI44, IFIH1, IL2RG, IL32, IL4I1, INF2, ITGA4, ITPKB, KCTD2, KIAA0930, KLB, KLHDC4, KLHL36, LACTB, LAIR2, LAMP5, LARP1B, LCP1, LIG1, LIG3, LMBR1, LPXN, LRIF1, LRRC14, LRRC26, LRRN1, LTB, MACO1, MAP4K1, MATN2, MCM5, MED25, MEF2C, MLLT6, MMP23B, MOB3A, MON2, MPND, MVP, MYO5A, MYOF, NAGK, NAT9, NAV2, NDST2, NDUFAF3, NECTIN1, NECTIN3, NFATC1, NFKB2, NFX1, NFYA, NFYC, NISCH, NLRP7, NOTCH1, NSUN5, NUP58, OGDH, OGG1, OTUB2, P2RY10, PANK4, PCDH10, PDE4DIP, PDGFC, PDLIM5, PIK3CD, PITRM1, PLEK, PLPPR2, PNKP, POMGNT1, POU2AF1, PPDPF, PPFIA1, PPP1R16B, PREP, PRODH, PROSER3, PSMG1, PTGER4, RAB11A, RAB8B, RAD9A, RCSD1, RGL1, RGS14, RHOBTB2, RIPK1, RNASEH2A, RNF19B, RTCB, SAP130, SCAMP5, SEC23B, SEC61A2, SECISBP2L, SELENOS, SFMBT2, SGSH, SH2D2A, SH3PXD2A, SIMC1, SIRAL2, SLC16A3, SLC22A23, SLF2, SMAP2, SNX17, SNX2, SNX8, SOCS1, SP100, SPCS2, SPG7, SPRING1, SRP68, SSH1, SSR1, ST3GAL2, ST3GAL5, STAT1, STRIP1, SUMO3, SUPT6H, SYNC, SYVN1, TACC1, TAP1, TARS3, TATDN2, TCF25, TCTN1, TDRD3, TGFBR2, THADA, TMC8, TMED10, TMEM138, TMEM74B, TNFAIP3, TNRC6C, TNS3, TRIM37, TRIM47, TRIM65, TSPAN17, TSPAN4, TTPAL, TYK2, UAP1L1, UBE3B, USF1, USP24, VARS2, VAV1, WBP1L, WWC3, ZFP36, ZNF17, ZNF174, ZNF211, ZNF217, ZNF417, ZNF564, ZNF816, ZSCAN32

Column: pgen.1004566.s011.txt--Not_expressed
Caption: MMSET and 308 genes that are repressed in MMSET-high NTKO cells (Figure 2A; Supplemental **Table S1**)  Differentially expressed genes in NTKO and TKO cells.(TXT)  Click here for additional data file
Genes (2205): A1CF, A4GNT, AADACL2, AAK1, ABCA12, ABCA2, ABCA6, ABCC2, ABCF2, ABCG1, ABCG4, ABHD13, ABI1, ABL2, ABRA, ACADS, ACBD5, ACCS, ACE, ACER1, ACER2, ACHE, ACKR1, ACKR5, ACOT11, ACOT7, ACP7, ACSM2B, ACTA1, ACTL6B, ACTR3B, ACY3, ADA2, ADAD2, ADAM32, ADAM33, ADAMDEC1, ADAMTS10, ADAMTS14, ADAMTS18, ADAMTS2, ADAMTS6, ADAMTS8, ADAMTSL3, ADAMTSL4, ADARB2, ADAT2, ADGRG3, ADH6, ADIG, ADORA1, ADORA2B, ADPRHL1, ADRA1B, ADRB3, AEBP1, AFAP1L1, AFG1L, AGAP1, AGER, AGFG1, AGL, AGMO, AGRP, AGTR1, AGTR2, AGXT, AHRR, AIF1L, AIM2, AIRE, AJAP1, AK7, AK8, AKAP12, AKAP4, AKAP5, AKAP9, AKR1A1, ALAS1, ALB, ALDH3B2, ALDH4A1, ALDH7A1, ALK, ALKAL2, ALOX15B, ALOXE3, ALPL, ALS2CL, AMBN, AMOT, AMPD3, AMY1B, AMY2A, ANGPT1, ANGPT2, ANGPTL3, ANGPTL7, ANK1, ANKRD23, ANKS4B, ANO5, ANO7, ANTXR2, ANXA13, ANXA8L1, AOC2, AP1M2, AP3D1, AP3M1, APAF1, APBB2, APC, APC2, APLP2, APOA2, APOBEC1, APOC2, APOC4, APOL2, APOL4, APOL5, AQP7, AQP9, ARAP1, ARAP3, ARFIP1, ARHGAP35, ARHGAP42, ARHGAP8, ARHGEF35, ARL8A, ARMC12, ARMC2, ARMH4, ARPC2, ARPP21, ARRB1, ARSI, ARTN, ARVCF, ASAH1, ASAH2, ASB15, ASB4, ASB6, ASCL1, ASCL2, ASGR2, ASIC2, ASPH, ASPHD1, ASS1, ASTL, ASTN1, ATAD5, ATAT1, ATCAY, ATF7IP2, ATG4C, ATG9B, ATM, ATP12A, ATP1A3, ATP1A4, ATP6V0A4, ATP6V1G3, ATP6V1H, ATP8B3, ATP9A, ATRN, ATXN3, ATXN7, AURKC, AVP, AVPR2, B3GALNT1, B3GALT1, B3GNT4, B4GALNT2, B4GALT2, BABAM2, BAGE3, BAIAP2, BANF2, BARHL2, BAZ2A, BBOX1, BCAM, BCAS1, BCL11B, BCL2, BCL2L14, BCL6, BCL7A, BCL9L, BDKRB1, BDNF, BEST2, BLTP3A, BMAL2, BMERB1, BMP15, BMPR1A, BMX, BORCS8-MEF2B, BPI, BPY2B, BRIP1, BRME1, BRWD1, BSN, BTBD3, BTBD7, BTN2A1, C10orf53, C10orf71, C14orf39, C16orf46, C1D, C1QL1, C1QL3, C1QTNF1, C1QTNF12, C1QTNF2, C1QTNF6, C1S, C1orf116, C1orf162, C1orf210, C1orf94, C21orf58, C22orf15, C2orf66, C3, C3AR1, C3orf18, C4BPA, C4orf51, C6orf163, C9orf152, CA12, CA7, CABP2, CACNA1C, CACNA1D, CACNA1H, CACNA2D2, CACNB1, CACNB4, CACNG3, CACNG6, CADM4, CALCA, CALD1, CALHM4, CALML3, CAMK2B, CAMK4, CAMKK1, CAMSAP3, CAPSL, CARD14, CARF, CASKIN2, CASP4, CASP7, CASZ1, CATSPERE, CAV3, CBFA2T3, CBX2, CBY1, CCAR2, CCDC116, CCDC122, CCDC170, CCDC171, CCDC198, CCDC57, CCDC7, CCDC71L, CCDC8, CCKAR, CCL18, CCL4L2, CCN1, CCN2, CCNB1IP1, CCNJL, CCR3, CCR5, CCR6, CCR7, CCSER1, CD14, CD180, CD1D, CD1E, CD200R1, CD22, CD244, CD276, CD300E, CD34, CD3D, CD3G, CD44, CD5, CD79A, CD79B, CD80, CD84, CD8A, CD8B, CDADC1, CDC14A, CDC20B, CDC27, CDC42, CDCP1, CDH11, CDH26, CDH4, CDH6, CDH9, CDKL1, CDKN1A, CDKN2A, CDKN2C, CDX2, CDY1, CDY2B, CEACAM5, CEBPE, CECR2, CELA3A, CENPI, CEP104, CEP170, CEP63, CEP85L, CES3, CETP, CFAP126, CFAP184, CFAP221, CFAP263, CFAP44, CFAP47, CFAP52, CFAP57, CFAP58, CFAP70, CFC1, CFC1B, CFHR1, CFHR2, CFHR5, CFI, CFP, CGB1, CGB5, CGB7, CHD3, CHEK2, CHI3L2, CHIA, CHL1, CHMP3, CHP2, CHRFAM7A, CHRNA3, CHRNB3, CHST5, CIB3, CIBAR2, CIDEA, CIDEC, CILK1, CILP2, CIMAP1B, CIMAP1C, CIMAP2, CIMIP2A, CLCA4, CLCN5, CLDN1, CLDN17, CLDN19, CLDN2, CLDN8, CLDN9, CLEC10A, CLEC11A, CLEC12A, CLEC3A, CLEC4A, CLEC4E, CLEC4G, CLRN1, CLUL1, CMKLR1, CMKLR2, CMTM1, CNDP1, CNTN5, COL11A1, COL12A1, COL16A1, COL17A1, COL18A1, COL25A1, COL2A1, COL4A6, COL6A3, COL8A2, COX6B2, COX8C, COXFA4L3, CPEB1, CPLX2, CPLX3, CPNE9, CPT1A, CPXCR1, CPXM1, CRABP2, CRELD1, CRHBP, CRIP3, CRYAA, CRYBA4, CRYGB, CSDC2, CSF3, CSH2, CSMD2, CST1, CST4, CT45A6, CT47A1, CTAG2, CTBP2, CTLA4, CTSW, CUL4A, CXCL1, CXCL13, CXCL16, CXCL3, CXCL6, CXCL8, CXCR1, CYFIP1, CYP17A1, CYP26B1, CYP2A13, CYP2C8, CYP3A4, CYP4B1, CYP4X1, CYP4Z1, CYP7B1, CYP8B1, CYS1, DACT1, DAO, DBX1, DCAF12L1, DCAF12L2, DCAF4L2, DCN, DDI1, DDI2, DDR1, DDX25, DEFB1, DEFB103A, DEFB105A, DEFB108B, DEGS2, DENND1B, DENND3, DGKZ, DHRS12, DHRS2, DHX57, DIP2A, DIPK1C, DIRAS1, DIRAS3, DKK2, DKK3, DKKL1, DLEC1, DLG5, DLGAP1, DLK1, DLX6, DMD, DMKN, DMRTA2, DMRTC2, DNAAF19, DNAH1, DNAH12, DNAH9, DNAI4, DNAJB2, DNAJB5, DNAJB7, DNAJC28, DNASE2B, DNMT3B, DNMT3L, DOC2A, DPEP3, DPP6, DPP8, DPPA3, DPPA4, DPT, DPYS, DQX1, DRC3, DRC7, DRD2, DRD3, DSC1, DSC3, DSG1, DSP, DTWD1, DTX1, DYNLT3, DYNLT4, DYRK1A, DZIP3, EBF1, ECEL1, ECM1, EDA2R, EDARADD, EDEM3, EDIL3, EDN3, EEF1AKMT3, EEPD1, EFCAB6, EFCC1, EFHD1, EFNA3, EGF, EGFR, EGR3, EHD2, EID3, EIF2B4, EIF4G1, ELAVL4, ELF5, ELL3, ELN, ELOVL3, ELP5, EMILIN3, EML5, ENDOU, ENKUR, ENTPD8, EPAS1, EPB41L1, EPHA3, EPHA5, EPHA6, EPM2A, EPPK1, EPS8L1, EPS8L3, EPX, ERBB2, ERCC6, EREG, ERV3-1, ESF1, ESR2, ESRRB, ESRRG, EVI2A, EVI2B, EVX1, EXD1, EXO1, EXOC6, EYA1, F11, F9, FABP3, FABP4, FAM110C, FAM120C, FAM124B, FAM13A, FAM151B, FAM162B, FAM163B, FAM168A, FAM181A, FAM186B, FAM187B, FAM43B, FAM47C, FAM53A, FAM9B, FANK1, FASLG, FAT4, FAXC, FBH1, FBLIM1, FBLN1, FBLN2, FBLN7, FBN3, FBXL14, FBXO17, FBXO2, FBXO25, FBXO32, FBXO36, FBXO4, FBXO44, FBXW10, FBXW11, FBXW7, FBXW8, FCER2, FCGR1A, FCGR2A, FCGR2B, FCGR3A, FCHSD1, FCN2, FCN3, FCRL2, FCRL5, FETUB, FEV, FEZ1, FEZF2, FGB, FGD2, FGD4, FGF1, FGF11, FGF3, FGF5, FGF6, FGG, FHDC1, FHL5, FIGLA, FIGN, FILIP1, FKBP10, FKTN, FLT3, FMO5, FN1, FNDC9, FOLR2, FOXB2, FOXD3, FOXE3, FRA10AC1, FRG2, FRMD5, FRMPD2, FRS2, FRY, FRYL, FSHB, FSIP1, FSIP2, FSTL1, FUT1, FUT3, FUT5, FXYD1, FXYD2, FYRD1, FZD10, FZD5, G6PC2, GAB1, GAB2, GAB3, GABRA3, GABRA6, GABRP, GAD2, GAGE12I, GAGE5, GAGE6, GAL3ST4, GALNT16, GALNT7, GALNT8, GALNTL6, GALR2, GAP43, GAPT, GAS2, GAS2L1, GAS7, GCC2, GCG, GCNT1, GDF1, GDF5, GDNF, GDPD4, GDPGP1, GEMIN7, GEN1, GET3, GFAP, GFRAL, GGT5, GGT7, GGTLC1, GH2, GHRHR, GIMAP7, GIP, GJA3, GJA8, GJC2, GKN1, GLI2, GLIPR1L1, GLOD5, GLT8D1, GLYAT, GMPR, GNAO1, GNG12, GNPDA2, GOLGA6B, GOLGA7, GON4L, GP5, GP6, GPD2, GPER1, GPIHBP1, GPM6A, GPR101, GPR143, GPR150, GPR155, GPR156, GPR158, GPR176, GPR179, GPR20, GPR21, GPR50, GPR6, GPR78, GPR84, GPR87, GPRASP1, GRAMD1C, GRAP, GRB14, GRB7, GREB1, GREM1, GRHL2, GRIA1, GRIA2, GRIA3, GRIA4, GRIK1, GRIK2, GRIK3, GRIK5, GRIN2B, GRK4, GRM7, GRP, GRTP1, GSC, GSDMA, GSG1, GSN, GSTA3, GSTM5, GSTT2B, GTF2A1L, GTF2IRD2B, GTSF1L, GUCA2B, GUCY2D, GUCY2F, GYPE, GZMA, H1-1, H1-5, H2AB1, H2AC25, H2AP, H2BC17, H3C11, H4C1, H6PD, HAMP, HAO1, HAO2, HAPLN2, HAUS3, HBA2, HBEGF, HBM, HBS1L, HCAR3, HDLBP, HECW1, HELT, HEMGN, HEPACAM, HID1, HIF3A, HKDC1, HMGA1, HMGCS2, HMHB1, HNF4A, HOMEZ, HOXA1, HOXA7, HOXB4, HOXD10, HOXD4, HPCAL4, HPD, HPGD, HPR, HSD11B1, HSD3B1, HSD3B2, HSPA13, HSPD1, HTR1D, HTR2B, HTR3A, HTR3B, HTR3C, HUS1, HVCN1, HYAL4, HYCC2, HYDIN, IBSP, ICAM4, ICAM5, IFIT1, IFIT3, IFNA14, IFNA21, IFNA4, IFNW1, IFT80, IFT81, IGF2, IGFBP1, IGFBPL1, IGLL1, IGSF1, IGSF9, IL17RC, IL17RD, IL18BP, IL18RAP, IL1B, IL1RN, IL20RA, IL21R, IL31RA, IL33, IL36B, IL36RN, IL3RA, IL5RA, ILDR1, INKA2, INPP4B, INSC, INSL5, INSRR, INTU, INVS, IRAG1, IRX2, IRX6, ISLR, ISM2, ITGA6, ITGA7, ITGA9, ITGB4, ITGBL1, ITIH1, ITIH2, ITIH3, ITIH5, ITPRID1, ITSN1, IVL, IZUMO4, JAK3, JAKMIP1, JMJD6, JPH2, KALRN, KCNAB1, KCND1, KCND3, KCNE5, KCNG2, KCNG3, KCNH2, KCNH6, KCNIP2, KCNJ13, KCNJ15, KCNJ5, KCNJ6, KCNK17, KCNK6, KCNK7, KCNK9, KCNN1, KCNN3, KCNQ2, KCTD7, KDF1, KDM1B, KDM2B, KEAP1, KIAA0825, KIAA0930, KIAA1210, KIAA1614, KIAA1755, KIF2B, KIF5A, KIFC3, KIR2DL4, KIR2DS4, KLC4, KLF4, KLF7, KLHDC8A, KLHDC8B, KLHL15, KLHL32, KLHL38, KLK11, KLK2, KLK3, KLRC2, KLRC3, KLRC4, KNDC1, KRABD2, KREMEN1, KRT12, KRT15, KRT17, KRT20, KRT3, KRT34, KRT36, KRT37, KRT6B, KRT72, KRT83, KRT84, KRT86, KRTAP1-5, KRTAP10-4, KRTAP11-1, KRTAP12-2, KRTAP19-7, KRTAP20-2, KRTAP23-1, KRTAP3-2, KRTAP4-12, KRTAP4-7, KRTAP5-1, KRTAP5-11, KRTAP5-9, KRTAP6-2, KSR1, KYNU, L3MBTL3, LAMA2, LAMB2, LBR, LCA5L, LCE1F, LCK, LCLAT1, LCN1, LCN12, LCN2, LCP2, LDB3, LDHAL6A, LDLRAD1, LEKR1, LEPR, LGALS7B, LGALS8, LGALS9B, LGR5, LGR6, LHCGR, LHFPL4, LHFPL7, LHX1, LILRA3, LILRA6, LILRB4, LIMS2, LIN28B, LINGO4, LIPF, LIPK, LIX1, LMF1, LMO2, LMOD2, LMTK1, LNPEP, LOXHD1, LPA, LPAR6, LRCH2, LRP1, LRP12, LRR1, LRRC19, LRRC34, LRRC37A2, LRRC43, LRRC71, LRRC73, LRRCC1, LRRK2, LRRN2, LRRN3, LRRN4, LRRTM3, LRSAM1, LSMEM2, LSR, LST1, LTA, LURAP1, LY6G5B, LY6G6D, LY6G6F, LY6H, LYPD1, LYPD5, LYZL6, LZTS1, MAB21L3, MACROD2, MAD2L1BP, MAFK, MAGEA1, MAGEA4, MAGEA6, MAGEA9B, MAGEB2, MAGEB6, MAGEC1, MAGED1, MAGI1, MAGIX, MAL, MAML2, MAOB, MAP3K3, MAP3K9, MAPK10, MAPK7, MAPK8, MAPK8IP3, MARCHF2, MARCHF8, MARCO, MARK4, MARVELD3, MAS1L, MASP1, MAST1, MATCAP1, MATK, MBD2, MBNL1, MBNL3, MCAM, MCEMP1, MCF2, MCF2L2, MDH1B, MDK, MECOM, MED17, MED31, MEFV, MEI1, MEIOB, MEIS2, MEIS3, MELTF, MEOX1, MESD, MESP2, METTL17, MGAM, MGAT4C, MGLL, MIA2, MICOS10, MICU3, MID2, MIGA1, MKNK1, MLC1, MLLT1, MLLT10, MLXIPL, MMP20, MMP27, MMP28, MMP7, MMUT, MOCS2, MOGAT2, MORN3, MPIG6B, MPL, MPP7, MPPED1, MPZ, MPZL2, MRAS, MRC1, MRGPRD, MRGPRX2, MRNIP, MROH8, MROH9, MRPL39, MRPS12, MRPS18C, MS4A13, MS4A6A, MS4A7, MSI1, MSMO1, MSR1, MSTN, MT1B, MT1H, MTERF2, MTFMT, MTIF2, MTMR2, MTMR8, MTRR, MTSS1, MUC1, MUC13, MUC2, MUC4, MYBPC3, MYH14, MYH6, MYL1, MYL2, MYL5, MYL7, MYL9, MYMK, MYO15A, MYO18A, MYO1E, MYOG, MYOM3, MYOT, MYOZ3, N4BP2L2, NAALAD2, NAALADL2, NACA2, NANOS2, NANOS3, NAT8, NAV2, NAV3, NBL1, NCCRP1, NCKAP5, NCOR2, NDOR1, NDRG4, NDUFC2, NDUFS6, NEB, NECAB2, NEK11, NEK8, NEK9, NEU4, NEUROD4, NEUROG1, NF2, NFASC, NGFR, NHERF4, NHLH2, NID1, NIPAL1, NIPAL4, NIPSNAP3B, NKIRAS2, NKX2-8, NKX6-2, NKX6-3, NLRC3, NLRC4, NLRP3, NLRP5, NLRP6, NMNAT2, NMS, NNAT, NOBOX, NOL4, NOL4L, NOS1AP, NOS3, NOTCH3, NPAP1, NPBWR2, NPDC1, NPFFR1, NPFFR2, NPHP1, NPM1, NPPB, NPPC, NPSR1, NR1D1, NR1H4, NR1I2, NR1I3, NR4A2, NRF1, NRG1, NRIP3, NRN1, NRP1, NRXN1, NRXN3, NSD2, NT5DC3, NTM, NTNG2, NTRK1, NTRK2, NTSR1, NUB1, NUPR1, NUTM1, NVL, NXNL1, NYAP2, ODAD1, ODAD3, ODAM, ODF2L, OLA1, OLFM4, OLFML3, OLR1, ONECUT1, OPTC, OR10A6, OR10H4, OR10H5, OR10J1, OR11G2, OR11H4, OR13C9, OR1E2, OR1I1, OR1J1, OR1J4, OR1S2, OR2A1, OR2A25, OR2G3, OR2L8, OR2M2, OR2T1, OR2T33, OR2T35, OR2T6, OR2T8, OR3A1, OR3A2, OR4C11, OR4C13, OR4C3, OR4C45, OR4D10, OR4D2, OR4D5, OR4F21, OR4F5, OR4K13, OR4K14, OR4K15, OR4K17, OR4K2, OR4L1, OR4Q3, OR51A7, OR51B5, OR51I1, OR51M1, OR52R1, OR56A4, OR5B21, OR5D16, OR5F1, OR5L2, OR5M8, OR5P2, OR5W2, OR6F1, OR6S1, OR7E24, OR7G1, OR7G2, OR8B12, OR8H1, OR8J3, OR8K5, OR9A2, OR9A4, OR9I1, OSBPL1A, OTOGL, OTOP3, OTOR, OTUD4, OTUD6A, OTUD7A, OTX1, OVCH1, OXGR1, OXT, P2RX2, P2RX3, P2RX6, P2RY4, P2RY6, P4HA1, P4HA2, PABPN1L, PACRG, PADI3, PAEP, PAIP1, PAIP2B, PAK4, PALD1, PALM, PALM2AKAP2, PALMD, PAQR5, PARP15, PARP9, PAX2, PAX3, PAX4, PAX8, PC, PCDH1, PCDH11X, PCDH19, PCDHA1, PCDHA13, PCDHA6, PCDHA9, PCDHAC2, PCDHB10, PCDHB9, PCDHGA1, PCDHGA2, PCDHGB1, PCDHGB2, PCDHGC4, PCNX2, PCSK6, PDC, PDE11A, PDE3A, PDE4DIP, PDE6A, PDE7A, PDE8A, PDE9A, PDGFB, PDGFD, PDHA2, PDIA3, PDPK1, PDPN, PEAK3, PEAR1, PEBP4, PEG10, PEMT, PEX11G, PFKFB2, PFN3, PGM5, PHETA2, PHEX, PHF12, PHF20L1, PHF21B, PHF6, PHF7, PHF8, PHKG1, PHOX2B, PHYHIPL, PI16, PI3, PIANP, PIGP, PIK3R1, PIKFYVE, PITX3, PIWIL1, PKD1L1, PKDREJ, PKIB, PKNOX2, PKP1, PLA2G10, PLA2G2A, PLA2G2D, PLA2G2E, PLA2G2F, PLA2G4D, PLA2G6, PLAC8L1, PLBD1, PLCXD2, PLEC, PLEK2, PLEKHA4, PLEKHA8, PLEKHG3, PLEKHG5, PLEKHG7, PLEKHH1, PLN, PLP1, PLVAP, PLXDC1, PLXNB1, PLXNB2, PLXND1, PMFBP1, PML, PMP22, PNCK, PNLIP, POF1B, POFUT1, POLI, POLR2M, POLR3G, POM121L12, POMC, POMK, PON1, POPDC1, POPDC3, POTEA, POTEB, POTEF, POU2F3, POU3F4, POU5F1, POU5F2, PPARG, PPIE, PPIL3, PPM1N, PPP1R12B, PPP1R27, PPP1R42, PPP1R8, PPP2R2B, PPP2R3A, PPP6R2, PRAMEF19, PRAMEF4, PRB1, PRB2, PRB3, PRB4, PRDM14, PRDM15, PRDM16, PRDM2, PRELP, PREX1, PRH2, PRIMA1, PRKACB, PRKAR1A, PRKAR2B, PROCA1, PROCR, PRODH2, PROKR2, PRPH2, PRPS1L1, PRRG2, PRSS1, PRSS12, PRSS21, PRSS37, PRSS55, PRSS57, PRSS8, PRUNE2, PRX, PRY2, PSD3, PSEN1, PSG6, PSMF1, PSPN, PTCH2, PTER, PTGER3, PTGFRN, PTGS1, PTGS2, PTH1R, PTH2R, PTK2B, PTPA, PTPN20, PTPN7, PTPRU, PTPRZ1, PVALB, PXDN, PYHIN1, PYROXD2, PZP, QTMAN, RAB11FIP4, RAB20, RAB27B, RAB32, RAB37, RAB38, RAB3A, RAB3B, RAB3D, RAB41, RAB42, RAC1, RAD17, RADIL, RAET1E, RAI2, RAPSN, RARA, RARRES2, RASA1, RASGEF1C, RASGRF1, RASGRP2, RASL10A, RBFOX1, RBL1, RBM19, RBM41, RBP2, RBP7, RBPMS, RCAN2, RCOR2, RD3, REG3A, REM1, RENBP, RESP18, RET, RETNLB, RFC5, RFX2, RFX3, RFX6, RGS13, RGS3, RGS5, RGS7BP, RGS8, RHBDL3, RHOF, RHOXF2B, RIMS1, RIOX2, RIPPLY2, RNASE1, RNASE13, RNF128, RNF14, RNF146, RNF152, RNF180, RNF186, RNF208, RNF216, RNF6, RNLS, ROBO3, ROBO4, ROPN1L, RORA, RORC, RPA4, RPGR, RPGRIP1L, RPH3A, RPL10, RPL36A, RPRML, RRAD, RREB1, RSAD2, RSPH6A, RSPO4, RTBDN, RTKN, RTN1, RTN3, RTP1, RUFY3, RUFY4, RXFP3, RXFP4, S1PR4, SAA1, SAA4, SACK1C, SALL2, SAMD11, SAMD13, SAMD14, SART1, SAXO4, SAYSD1, SBSPON, SCARA3, SCARF1, SCEL, SCG3, SCGN, SCN1A, SCN1B, SCN5A, SCP2D1, SCRIB, SCRN3, SCUBE3, SDC3, SDCBP2, SDF4, SDK1, SEC16B, SEC31B, SELENBP1, SELENOK, SELP, SEMA3B, SEMA4A, SEMA4G, SEMA5B, SEMA6B, SEMA6D, SEMA7A, SERHL2, SERPINA11, SERPINA4, SERPINA5, SERPINB10, SERPINB11, SERPINE1, SERPINI2, SETD3, SGCA, SGCD, SGCZ, SH3BP5, SH3RF2, SH3RF3, SHANK2, SHC2, SHC3, SHC4, SHF, SHH, SHOX, SI, SIAH1, SIAH3, SIGLEC1, SIGLEC12, SIGLEC5, SIGLEC6, SIGLEC7, SIM1, SIRT3, SIRT5, SIT1, SLAMF7, SLAMF8, SLC10A7, SLC12A5, SLC12A6, SLC12A8, SLC14A2, SLC16A1, SLC16A12, SLC17A1, SLC17A5, SLC18A1, SLC1A3, SLC1A7, SLC22A12, SLC22A7, SLC24A2, SLC24A3, SLC25A24, SLC25A25, SLC25A30, SLC25A31, SLC25A34, SLC26A9, SLC2A4, SLC2A9, SLC30A5, SLC30A6, SLC35H1, SLC38A10, SLC38A8, SLC39A12, SLC43A3, SLC45A2, SLC45A3, SLC4A3, SLC4A9, SLC5A2, SLC67A2, SLC6A12, SLC6A9, SLC8A1, SLC8A2, SLC9A2, SLC9A3, SLC9C1, SLC9C2, SLCO2A1, SLCO2B1, SLCO3A1, SLFN12, SLFN13, SLITRK1, SLITRK2, SLITRK3, SMAD6, SMAGP, SMARCA1, SMC1B, SMG6, SNAI2, SNED1, SNORC, SNTN, SNX11, SNX14, SNX29, SOCS3, SOHLH2, SORBS1, SORBS2, SOST, SOX10, SOX11, SOX13, SP140, SPACA1, SPACA5, SPACA5B, SPAG11B, SPAG6, SPANXA1, SPANXB1, SPATA25, SPATA31D1, SPATA31G1, SPATA31H1, SPATA32, SPATA33, SPATA45, SPATA9, SPATC1, SPDYC, SPECC1, SPEG, SPEM1, SPIN2B, SPIN3, SPINK13, SPINK9, SPMAP2, SPMIP4, SPMIP6, SPMIP8, SPN, SPO11, SPOCK1, SPRN, SPRR1A, SPSB4, SPTB, SPTBN2, SPTBN4, SPTLC3, SRPX2, SRSF12, SRY, SS18L1, SSTR1, SSX1, SSX2IP, SSX3, SSX5, ST6GAL1, ST8SIA3, ST8SIA5, ST8SIA6, STAC3, STAP2, STARD13, STAT5A, STEAP4, STK31, STK32C, STMN2, STPG1, STPG4, STRC, STX18, STXBP1, SULF2, SULT1A2, SULT1A4, SULT1C2, SULT1E1, SUMO4, SUN5, SV2B, SYCP3, SYN2, SYNGR4, SYNPO, SYNPO2L, SYT14, SYT3, SYT7, SYT9, SYTL2, SYTL5, SZT2, TAAR2, TAC4, TACR1, TACR3, TAF8, TAFA5, TAGAP, TAGLN3, TAMALIN, TAS2R16, TAS2R41, TBC1D1, TBC1D12, TBC1D3F, TBR1, TBX1, TBX10, TBXA2R, TCAF2, TCAIM, TCEA2, TCEAL2, TCEAL4, TCF7, TCIRG1, TCL1B, TCOF1, TCP11L2, TEAD3, TEFM, TEX101, TEX11, TEX12, TEX14, TEX26, TEX35, TEX55, TG, TGFB1, TGFBR1, TGIF1, TGM1, TGM2, TGM5, THAP2, THAP9, THBD, THBS4, TIAL1, TIGD3, TIPE3, TLL2, TLR10, TLR3, TLX3, TM6SF1, TMC7, TMED8, TMEM102, TMEM120B, TMEM121B, TMEM125, TMEM145, TMEM163, TMEM174, TMEM176B, TMEM198, TMEM225, TMEM234, TMEM242, TMEM26, TMEM35A, TMEM37, TMEM45A, TMEM61, TMEM64, TMF1, TMIGD1, TMPRSS11F, TMPRSS2, TMTC3, TNFRSF4, TNFRSF6B, TNFRSF8, TNFSF11, TNFSF8, TNIP3, TNMD, TNNC1, TNNI1, TNNI3, TNNT3, TNRC6B, TNS1, TOMM40L, TOR4A, TPD52L3, TPGS1, TPM2, TPM3, TPRX1, TPSAB1, TPSG1, TRAF1, TRAF3IP2, TRAPPC2, TREH, TREM2, TREML4, TRH, TRIM10, TRIM17, TRIM35, TRIM36, TRIM40, TRIM42, TRIM5, TRIM54, TRIM69, TRIM7, TRIM72, TRO, TRPC3, TRPC5, TRPC6, TRPM7, TRPV6, TSBP1, TSGA10IP, TSLIG3B, TSLP, TSNAXIP1, TSPAN16, TSPAN6, TSPAN8, TSPY2, TSPYL2, TTBK2, TTC22, TTC23L, TTC3, TTC36, TTLL9, TTR, TTYH2, TUB, TUBB1, TULP1, UACA, UBASH3A, UBE2D3, UBE2E3, UBE2L6, UBE2S, UBE2U, UBE3A, UBQLNL, UBTF, UBXN11, UCP3, UGT1A5, UGT2A3, UGT3A1, ULK2, UNC79, UPK1A, UPK3A, UPK3B, UPP1, USP1, USP2, USP20, USP31, USP40, USP54, USP9Y, UTS2, UTS2R, VAMP1, VAPA, VASP, VAT1L, VAX2, VEGFD, VIL1, VILL, VIP, VIT, VMO1, VN1R2, VPS13B, VPS13D, VPS53, VRTN, VSIG2, VSIG4, VSTM4, VSX1, VTI1A, VWA1, VWA7, VWCE, WDFY3, WDR35, WFDC3, WFDC5, WIF1, WIPI2, WNK1, WNT16, WNT2, WNT7B, WNT8A, WNT9A, WSCD2, XAGE3, YBX2, ZACN, ZBTB10, ZBTB16, ZBTB32, ZC2HC1C, ZC3H14, ZCWPW2, ZDHHC11, ZDHHC21, ZFP14, ZFP28, ZFP42, ZFYVE27, ZGPAT, ZHX1, ZIM3, ZKSCAN5, ZMYM3, ZNF100, ZNF112, ZNF121, ZNF135, ZNF169, ZNF185, ZNF197, ZNF205, ZNF283, ZNF30, ZNF345, ZNF350, ZNF37A, ZNF385D, ZNF431, ZNF449, ZNF454, ZNF468, ZNF474, ZNF491, ZNF492, ZNF493, ZNF514, ZNF517, ZNF530, ZNF544, ZNF556, ZNF560, ZNF577, ZNF585B, ZNF606, ZNF607, ZNF611, ZNF620, ZNF625, ZNF644, ZNF683, ZNF705D, ZNF707, ZNF718, ZNF763, ZNF780A, ZNF80, ZNF804B, ZNF81, ZNF829, ZNF862, ZNF92, ZNRF1, ZPBP2, ZSCAN2, ZSCAN31
